Paper: PMC9773466 (part 1 of 4)
Gene lists read by software from the paper's tables and supplementary files (Rummagene). Names were converted to human gene symbols, whatever the organism studied; row order is not kept.

Column: 40478_2022_1494_MOESM8_ESM.xlsx-AD_upregulated_DEG-Unnamed_1
Caption: the AD upregulated DEGs in layers I to VI and the WM (Additional file **8**)  Additional file 8: Table S7: The AD upregulated DEGs found in our Visium SRT dataset by comparing gene expression in each layer between AD and CT, and the layer-specific AD upregulated DEGs by removing the duplicate genes among different cortical layers
Genes (2472): A2M, AARS1, AASDHPPT, ABAT, ABCA2, ABHD17A, ABHD2, ABI2, ABR, ACADVL, ACAP3, ACIN1, ACO2, ACOT7, ACP1, ACSL1, ACSL4, ACTA2, ACTB, ACTN4, ACTR1A, ACTR2, ACTR3, ADAM10, ADAP1, ADAR, ADCY1, ADCY5, ADCYAP1R1, ADD1, ADD2, ADD3, ADGRB1, ADGRB2, ADGRB3, ADGRG1, ADGRL1, ADGRL3, ADH5, ADIPOR1, ADIPOR2, ADIRF, ADNP, AEBP1, AFF4, AGAP1, AGAP2, AGAP3, AGPAT1, AGPAT3, AHCYL1, AHDC1, AHNAK, AHSA1, AIF1, AIF1L, AJM1, AK4, AK5, AKAP11, AKIRIN2, AKR1B1, AKT1, AKTIP, ALAD, ALCAM, ALDH2, ALDH3A2, ALDH6A1, ALDOC, ALKBH5, ALOX5AP, AMD1, AMER2, AMFR, AMPD2, AMPH, AMZ2, ANAPC11, ANAPC16, ANK2, ANK3, ANKH, ANKRD11, ANKRD12, ANKRD40, ANKRD46, ANKS1B, ANLN, ANO3, ANP32A, ANP32B, ANXA11, ANXA5, ANXA6, ANXA7, AP1B1, AP1S1, AP2A2, AP2B1, AP2M1, AP2S1, AP3B2, AP3M2, AP3S1, APBA1, APBA2, APBB1, APC2, APEX1, API5, APLN, APLNR, APLP1, APLP2, APOC1, APOC2, APOD, APOE, APP, AQP1, AQP4, ARAP1, ARF1, ARF3, ARFGEF3, ARGLU1, ARHGAP1, ARHGAP21, ARHGAP23, ARHGAP35, ARHGAP5, ARHGDIA, ARHGDIB, ARHGDIG, ARHGEF12, ARHGEF17, ARHGEF2, ARHGEF7, ARHGEF9, ARID1A, ARL2, ARL2BP, ARL6IP1, ARL6IP4, ARL6IP5, ARL8A, ARL8B, ARLN, ARMCX2, ARMCX3, ARNT2, ARPC1B, ARPC3, ARPC4, ARPC5, ARPP19, ARPP21, ARRB1, ARRB2, ARRDC2, ASCL1, ASH1L, ASPH, ASPNAT, ASTN1, ATCAY, ATF4, ATG13, ATG4B, ATG9A, ATL1, ATMIN, ATN1, ATP1A2, ATP1A3, ATP1B1, ATP1B2, ATP1B3, ATP2A2, ATP2B1, ATP2B2, ATP2B4, ATP2C1, ATP5IF1, ATP5MC2, ATP5MC3, ATP5ME, ATP5MF, ATP5PD, ATP6AP1, ATP6AP2, ATP6V0A1, ATP6V0B, ATP6V0C, ATP6V0D1, ATP6V0E1, ATP6V0E2, ATP6V1A, ATP6V1B2, ATP6V1C1, ATP6V1D, ATP6V1E1, ATP6V1F, ATP6V1G2, ATP6V1H, ATP8A1, ATP8A2, ATP9A, ATRNL1, ATRX, ATXN2L, ATXN7L3B, AUP1, AURKAIP1, AZGP1, AZIN1, B2M, B3GALT2, B3GAT1, B3GAT3, B4GALNT1, B4GALNT4, B4GAT1, BAALC, BACE1, BAG4, BAIAP2, BAIAP3, BANF1, BAP1, BASP1, BBLN, BBS2, BCAN, BCAP31, BCAR1, BCAS1, BCL11A, BCL2L1, BCL2L2, BCL6, BDH2, BEX1, BEX2, BEX4, BHLHE41, BIN1, BLCAP, BLOC1S1, BMERB1, BMI1, BNIP3, BNIP3L, BOK, BRD2, BRD4, BRI3, BRI3BP, BRK1, BRSK1, BRSK2, BSCL2, BSDC1, BSG, BSN, BST2, BTBD2, BTBD3, BTBD9, BTF3, BTRC, BUD31, BZW1, C11orf68, C12orf76, C14orf132, C19orf53, C1QA, C1QB, C1QC, C1QTNF4, C1R, C1S, C1orf115, C1orf198, C1orf216, C2orf72, C3, C5orf24, C5orf63, C6orf89, C9orf78, CA11, CA2, CAB39, CABIN1, CACNA1A, CACNA1E, CACNA1I, CACNA2D1, CACNB1, CACNB3, CACNG3, CACYBP, CADM1, CADM2, CADM3, CADM4, CADPS, CALM1, CALM2, CALM3, CALN1, CALR, CALY, CAMK1, CAMK1D, CAMK1G, CAMK2A, CAMK2B, CAMK2D, CAMK2N1, CAMKK1, CAMKV, CAMSAP2, CAMTA1, CAMTA2, CANX, CAP1, CAP2, CAPG, CAPN2, CAPNS1, CAPRIN1, CAPZA1, CAPZA2, CAPZB, CARNS1, CASC3, CASKIN1, CASTOR2, CBR1, CBX1, CBX5, CBX6, CCDC124, CCDC3, CCDC47, CCDC6, CCDC85B, CCDC92, CCN2, CCND2, CCNY, CCP110, CCSAP, CCT2, CCT3, CCT5, CCT7, CCT8, CD14, CD151, CD163, CD164, CD200, CD22, CD24, CD2BP2, CD44, CD46, CD47, CD59, CD63, CD74, CD81, CD9, CD99, CDC34, CDC42, CDC42BPA, CDC42BPB, CDC42EP4, CDC42SE2, CDC50A, CDH13, CDIP1, CDK14, CDK16, CDK17, CDK18, CDK19, CDK2AP1, CDK2AP2, CDK5R1, CDK5R2, CDKN1C, CDS2, CEBPB, CELF2, CELF3, CELF4, CELF5, CEND1, CENPB, CEP170B, CERCAM, CERS1, CERS2, CERS6, CFDP1, CFL1, CHCHD10, CHD3, CHD4, CHD5, CHGA, CHI3L1, CHI3L2, CHL1, CHLSN, CHMP1A, CHMP1B, CHN1, CHORDC1, CHP1, CHPF, CHPT1, CHRM1, CHST1, CIAO1, CIAO2B, CIC, CIPC, CIT, CIZ1, CKAP5, CKB, CLASP1, CLASP2, CLCN3, CLCN4, CLCN6, CLCN7, CLDN10, CLDN11, CLDND1, CLIC4, CLIP2, CLIP3, CLK1, CLMN, CLPTM1, CLPTM1L, CLSTN1, CLSTN2, CLSTN3, CLTA, CLTB, CLTC, CLU, CMAS, CMIP, CMPK1, CMTM4, CNBP, CNDP1, CNDP2, CNIH1, CNIH2, CNKSR2, CNN3, CNOT7, CNP, CNPY2, CNPY3, CNTN1, CNTN2, CNTNAP1, COBL, COL5A3, COMMD7, COMT, COPA, COPE, COPG1, COPRS, COPS7A, COPZ1, CORO1A, COTL1, COX20, COX4I1, COX6A1, COX6B1, COX6C, COX7A2, COX7A2L, COX7C, COX8A, CPE, CPEB2, CPEB4, CPLX2, CPNE1, CPNE3, CPNE5, CPNE6, CPSF7, CRB2, CREBBP, CREBL2, CREG2, CRELD1, CRIP2, CRK, CRKL, CRTAP, CRYAB, CRYM, CSDE1, CSF1R, CSKMT, CSNK1A1, CSNK1E, CSPG5, CSRNP3, CSRP1, CST3, CSTB, CTBP1, CTDNEP1, CTDSP2, CTIF, CTNNA1, CTNNB1, CTNND2, CTSA, CTSB, CTSD, CTXN1, CWC15, CX3CL1, CXCL14, CXXC5, CYB5B, CYB5R3, CYBA, CYFIP1, CYFIP2, CYP46A1, CYP51A1, CYRIA, CYSTM1, CYTH1, DAAM2, DACT3, DAG1, DARS1, DAZAP2, DBI, DBNDD2, DBNL, DBP, DCLK1, DCLK2, DCP2, DCTN1, DCTN5, DCXR, DDAH1, DDIT4, DDN, DDR1, DDRGK1, DDX17, DDX24, DDX3X, DDX5, DDX6, DEAF1, DEF8, DEGS1, DENND11, DENND4B, DENND5A, DESI1, DEXI, DGKG, DGKZ, DHCR24, DHCR7, DHRS3, DHX30, DHX9, DIP2B, DIRAS2, DKK3, DLG1, DLG2, DLG4, DLGAP4, DMAC1, DMTN, DMXL2, DNAJA1, DNAJA4, DNAJB1, DNAJB2, DNAJB6, DNAJC12, DNAJC5, DNAJC6, DNER, DNM1, DNM2, DOC2A, DOCK1, DOCK4, DOCK5, DOCK9, DOHH, DPP6, DPYSL2, DPYSL3, DPYSL5, DST, DSTN, DTNA, DTNBP1, DTX3, DUSP1, DUSP26, DUSP8, DVL1, DYNC1H1, DYNC1I1, DYNC1I2, DYNC1LI2, DYNLL1, DYNLL2, DYNLRB1, DYRK1A, ECH1, EDF1, EDIL3, EDNRB, EEF1A1, EEF1A2, EEF1B2, EEF1D, EEF1G, EEF2, EEIG1, EFCAB14, EFHD1, EFHD2, EFR3A, EFR3B, EGLN1, EGLN2, EHD3, EHMT2, EI24, EID1, EIF1, EIF1AX, EIF1B, EIF3B, EIF3E, EIF3G, EIF3I, EIF3M, EIF4A1, EIF4A2, EIF4B, EIF4E, EIF4E3, EIF4G1, EIF4G2, EIF4G3, EIF4H, EIF5, EIF5A, ELAVL3, ELAVL4, ELFN2, ELK1, ELMO1, ELOB, ELOVL1, ELOVL5, EMC10, EMC3, EMC4, EMC7, EMP3, EMX2, ENAH, ENC1, ENDOD1, ENO1, ENO2, ENOPH1, ENPP2, ENSA, ENTPD6, EPB41L1, EPB41L2, EPB41L4B, EPDR1, EPHX1, EPN1, EPN2, EPS15, ERBB3, ERBIN, ERC2, ERGIC3, ERH, ERI3, ERMN, ERP29, ESD, EVI2A, EVL, EWSR1, EXOC7, EZR, FABP3, FABP5, FABP7, FADS1, FADS2, FAIM2, FAM107A, FAM107B, FAM131A, FAM131B, FAM13B, FAM168A, FAM168B, FAM171A1, FAM171B, FAM219A, FAM50A, FAM53C, FAM89B, FARP1, FASN, FAU, FBXL15, FBXL16, FBXL3, FBXL5, FBXO11, FBXO2, FBXO21, FBXO3, FBXO31, FBXO41, FBXO44, FBXW11, FBXW4, FBXW7, FCER1G, FCGBP, FCGR3A, FDFT1, FEM1B, FEZ1, FGF1, FGFR1OP2, FGFR2, FKBP1A, FKBP4, FKBP5, FKBP8, FLNA, FLOT1, FLOT2, FLYWCH1, FMNL2, FNBP1, FNIP2, FOXG1, FOXO3, FRRS1L, FRYL, FSCN1, FTH1, FTL, FUS, FUT9, FXR1, FXYD6, FXYD7, FYN, G3BP1, G3BP2, GABARAP, GABARAPL1, GABBR1, GABBR2, GABRA1, GABRA5, GABRB3, GABRG2, GADD45GIP1, GALNT16, GALNT17, GAMT, GAP43, GAPDH, GAREM2, GAS6, GAS7, GATB, GATM, GDA, GDAP1, GDE1, GDI1, GFAP, GFOD1, GHITM, GID8, GIT1, GJA1, GLG1, GLRB, GLS, GLTP, GLUD1, GLUL, GLYR1, GMFB, GNA12, GNA13, GNAI1, GNAI2, GNAO1, GNAQ, GNAS, GNAZ, GNB1, GNB2, GNG2, GNG3, GNG7, GNL1, GNPAT, GOLGA3, GOLGA7, GOLGA7B, GOLM1, GOLM2, GOLPH3, GP1BB, GPBP1, GPI, GPM6A, GPM6B, GPR162, GPR37, GPR37L1, GPRC5B, GPS2, GRAMD1B, GRB2, GRHPR, GRIA1, GRIA2, GRIA3, GRIN1, GRIN2B, GRINA, GRK2, GRM5, GRN, GSK3A, GSN, GSTP1, GTF2I, GTF3A, GTF3C1, GUCY1B1, GUK1, H1-10, H2AZ2, H3-3A, H3-3B, HABP4, HACD2, HADHB, HAMP, HAPLN2, HAX1, HCFC1, HCFC1R1, HCN2, HDAC11, HDAC2, HDAC5, HDDC2, HDGF, HDGFL3, HDLBP, HECTD4, HEPACAM, HERPUD1, HEXIM1, HGS, HHATL, HHIP, HID1, HIF1A, HINT1, HINT3, HIPK1, HIPK2, HK1, HLA-A, HLA-B, HLA-C, HLA-DPA1, HLA-DPB1, HLA-DRA, HLA-DRB1, HLA-E, HLF, HMGB1, HMGCR, HMGN1, HMOX2, HNRNPA0, HNRNPA1, HNRNPA2B1, HNRNPA3, HNRNPAB, HNRNPC, HNRNPDL, HNRNPH1, HNRNPH2, HNRNPH3, HNRNPK, HNRNPL, HNRNPM, HNRNPR, HNRNPU, HNRNPUL1, HOPX, HP1BP3, HPCA, HPCAL1, HPCAL4, HRAS, HS6ST1, HSBP1, HSD17B4, HSF1, HSP90AA1, HSP90AB1, HSP90B1, HSPA12A, HSPA13, HSPA1A, HSPA1B, HSPA2, HSPA4, HSPA4L, HSPA5, HSPA8, HSPA9, HSPB1, HSPB8, HSPBP1, HSPD1, HSPE1, HSPH1, HTRA1, HTT, HUWE1, HYOU1, ICAM5, ID2, ID3, ID4, IDH3A, IDH3B, IDS, IFI6, IFIT1, IFITM2, IFITM3, IFNGR1, IFRD1, IGFBP5, IGFBP7, IGSF21, IGSF8, IL6ST, ILF2, INA, INF2, INPP4A, INPP5F, IP6K1, IP6K2, IPO13, IPO5, IPO7, IQSEC1, IQSEC2, IRAG1, IRF2BP2, IRS2, IST1, ITFG1, ITGB1, ITGB2, ITGB4, ITGB8, ITM2B, ITM2C, ITPK1, ITPKA, ITPKB, ITPRID2, IVD, IVNS1ABP, JADE2, JAM3, JPH3, JPH4, JPT1, JTB, JUN, JUND, KALRN, KANSL1, KARS1, KAT2A, KAT2B, KCNAB2, KCND3, KCNG1, KCNH3, KCNIP2, KCNJ10, KCNJ9, KCNK1, KCNMA1, KCNMB4, KCNQ2, KCTD12, KCTD17, KCTD2, KCTD4, KDM2A, KDM3B, KDSR, KEAP1, KHDRBS1, KHSRP, KIAA0513, KIAA0930, KIAA1191, KIAA1549L, KIDINS220, KIF1A, KIF1B, KIF1C, KIF21B, KIF3A, KIF3C, KIF5A, KIF5B, KIF5C, KIFAP3, KIFC2, KLC1, KLF13, KLF9, KLHDC3, KLHL2, KLHL21, KLHL24, KLK6, KNDC1, KPNA4, KPNB1, KRT10, KRT17, KRTCAP2, LAMP1, LAMP2, LAMP5, LAMTOR1, LAMTOR4, LAPTM4A, LAPTM5, LARGE1, LARP1, LARP6, LASP1, LDHA, LDHB, LENG8, LGALS1, LGALS3BP, LHPP, LHX2, LIFR, LIMCH1, LIN7C, LINGO1, LIPA, LMBRD1, LMBRD2, LMO3, LMO4, LMTK1, LMTK2, LMTK3, LNPEP, LONP1, LONRF2, LPAR1, LPCAT4, LPIN1, LRIG1, LRP1, LRP11, LRP4, LRPAP1, LRRC47, LRRC4B, LRRC8D, LSAMP, LSM14A, LSM7, LSS, LTAP1, LTBP3, LUC7L2, LUC7L3, LY6E, LY6H, LYNX1, LZTR1, LZTS2, LZTS3, MACF1, MADD, MAEA, MAF, MAF1, MAFK, MAG, MAGEH1, MAL, MAL2, MAN1A1, MAN2A1, MAN2A2, MAOB, MAP1A, MAP1B, MAP1LC3A, MAP1LC3B, MAP2, MAP2K1, MAP2K2, MAP4, MAP4K4, MAP6D1, MAP7, MAP7D1, MAPK1, MAPK10, MAPK3, MAPK4, MAPK8IP1, MAPK8IP2, MAPK8IP3, MAPRE2, MAPRE3, MAPT, MARCHF6, MARCKS, MARCKSL1, MARK3, MAST1, MAST3, MAT2A, MAZ, MBD3, MBNL1, MBNL2, MBOAT7, MBP, MCF2L, MCL1, MCM7, MDH2, MEAF6, MEF2A, MEF2C, MEF2D, MEGF8, MEGF9, MEIS3, METRN, MFSD6, MGAT1, MGAT3, MGLL, MGP, MGST1, MGST3, MICAL3, MICOS10, MICOS13, MID1IP1, MIEN1, MIF, MKNK2, MLC1, MLEC, MLF2, MLLT1, MLLT11, MLLT6, MMD, MOAP1, MOB1B, MOBP, MOCS2, MOG, MORF4L1, MORF4L2, MPC2, MPDZ, MPRIP, MRAS, MRFAP1, MRPL34, MRPL41, MRPL43, MRPL52, MRPL55, MRPS21, MRPS34, MRPS7, MRTFA, MRTFB, MSL1, MSMO1, MSN, MT-ATP6, MT-ATP8, MT-CO1, MT-CO2, MT-CO3, MT-CYB, MT-ND1, MT-ND2, MT-ND3, MT-ND4, MT-ND4L, MT-ND5, MT-ND6, MT1E, MT1G, MT1M, MT1X, MT2A, MT3, MTCH1, MTDH, MTLN, MTMR10, MTPN, MTSS2, MTURN, MTUS1, MVB12B, MXI1, MYBPC1, MYEF2, MYH9, MYL12B, MYL6, MYL9, MYO10, MYO5A, MYRF, MZT2A, MZT2B, NACA, NACAD, NACC2, NADK2, NAGK, NAP1L1, NAP1L2, NAP1L3, NAPA, NAPB, NASP, NAT14, NAXE, NBL1, NCALD, NCAM1, NCAM2, NCAN, NCDN, NCEH1, NCKAP1, NCOA1, NCOA4, NCOA7, NCOR1, NCOR2, NCS1, NCSTN, NDFIP1, NDN, NDRG1, NDRG2, NDRG4, NDUFA1, NDUFA11, NDUFA2, NDUFA3, NDUFA5, NDUFAF3, NDUFAF8, NDUFB11, NDUFB2, NDUFB8, NDUFB9, NDUFC2, NDUFS2, NDUFS5, NEBL, NECAB1, NECAB2, NEDD4L, NEDD8, NEFL, NEFM, NEGR1, NEK7, NELL2, NEO1, NEURL1, NEUROD1, NEUROD2, NF1, NFASC, NFE2L1, NFE2L2, NFIA, NFIB, NFIC, NFIX, NFKBIA, NGRN, NHERF1, NHP2, NICOL1, NINJ1, NIPA1, NISCH, NKAIN2, NKX6-2, NLGN2, NLGN3, NLRP1, NME2, NME3, NME4, NMT1, NNAT, NOMO1, NONO, NOP10, NOVA2, NPC1, NPC2, NPDC1, NPTN, NPTX1, NPTX2, NPTXR, NPY, NQO1, NR1D1, NR1H2, NR2F1, NR2F2, NRCAM, NRDC, NRGN, NRN1, NRSN1, NRXN1, NRXN2, NSD3, NSF, NSFL1C, NSG2, NSMF, NT5C3B, NTRK2, NTSR2, NUAK1, NUCB1, NUCKS1, NUCLEOLIN, NUDC, NUDCD3, NUDT16, NUDT21, NUDT3, NUDT4, NUFIP2, NUMA1, NUMBL, NUPR1, NUTF2, OAT, OAZ1, OCIAD1, OCRL, OGA, OGFRL1, OGT, OLFM1, OLFM2, OLIG1, OLIG2, OMG, OPA1, OPTN, OS9, OST4, OTUD5, P2RX7, P4HA1, P4HB, PA2G4, PABPC1, PABPC4, PABPN1, PACS2, PACSIN1, PADI2, PAFAH1B1, PAK1, PAK3, PALM, PALM2AKAP2, PAPOLA, PAPSS1, PAQR4, PAQR8, PARM1, PARP1, PBXIP1, PCBD1, PCBP1, PCBP2, PCBP4, PCDH10, PCDH7, PCDH9, PCLO, PCMT1, PCYT2, PDCD5, PDE1A, PDE1B, PDE1C, PDE2A, PDE4B, PDE4DIP, PDHA1, PDHB, PDIA3, PDIA6, PDK3, PDK4, PDP1, PDPK1, PDXK, PDXP, PDZD4, PEA15, PEBP1, PEF1, PEG10, PEG3, PEPD, PER1, PEX5, PEX5L, PFDN1, PFDN5, PFKFB3, PFKL, PFKP, PFN1, PGAM1, PGAM2, PGAP4, PGBD5, PGD, PGK1, PGM2L1, PGRMC1, PGRMC2, PHACTR3, PHB1, PHC2, PHF10, PHF24, PHGDH, PHLDA3, PHLDB1, PHLPP1, PHPT1, PHYHIP, PHYHIPL, PI4KA, PI4KB, PIANP, PICALM, PIGT, PIK3R1, PIK3R2, PIM3, PIN1, PIP4K2A, PIP4K2B, PIP5K1C, PITHD1, PITPNB, PJA2, PKIA, PKM, PKP4, PLAAT3, PLAAT4, PLD3, PLEC, PLEKHA1, PLEKHA2, PLEKHB1, PLEKHB2, PLEKHH1, PLK2, PLLP, PLP1, PLPP2, PLPP3, PLPPR2, PLPPR4, PLTP, PLXNB1, PLXNB2, PLXND1, PMEPA1, PMP2, PNCK, PNISR, PNMA1, PNMA2, PNMA8A, PNPLA6, PNRC1, PODXL2, POGK, POLE4, POLR1D, POLR2A, POLR2F, POLR2J, POLR2L, POLR2M, POLR3H, PON2, POU3F2, POU3F3, PPA1, PPDPF, PPFIA3, PPFIA4, PPIA, PPIB, PPM1A, PPM1B, PPME1, PPP1CA, PPP1CB, PPP1CC, PPP1R12C, PPP1R14A, PPP1R16B, PPP1R1A, PPP1R9B, PPP2CA, PPP2CB, PPP2R1A, PPP2R2C, PPP2R5C, PPP3CA, PPP3CB, PPP3R1, PPP4R2, PPP6R1, PPT1, PRAF2, PRDX1, PRDX3, PREPL, PREX1, PRKACB, PRKAR1A, PRKAR1B, PRKAR2B, PRKCA, PRKCB, PRKCE, PRKCG, PRKCSH, PRKCZ, PRMT1, PRMT2, PRNP, PRPF6, PRPS1, PRR13, PRR18, PRR36, PRRC2A, PRRC2B, PRRC2C, PRRT1, PRRT2, PRUNE2, PSAP, PSAT1, PSD, PSD2, PSD3, PSIP1, PSMA2, PSMA4, PSMB3, PSMB4, PSMB7, PSMC5, PSMD13, PSMD3, PSME1, PSRC1, PTBP1, PTDSS1, PTEN, PTGDS, PTGES3, PTK2, PTK2B, PTMA, PTMS, PTN, PTOV1, PTP4A2, PTPA, PTPRA, PTPRD, PTPRF, PTPRK, PTPRN, PTPRN2, PTPRT, PTPRZ1, PTTG1IP, PUM1, PUM2, PXK, PYURF, QDPR, QKI, RAB10, RAB11A, RAB11B, RAB11FIP3, RAB11FIP4, RAB18, RAB21, RAB2A, RAB31, RAB3A, RAB3GAP1, RAB40B, RAB4A, RAB5A, RAB5B, RAB5IF, RAB6A, RAB6B, RAB7A, RABAC1, RABEP1, RABGAP1, RABGAP1L, RAC1, RACK1, RAD21, RAD23A, RAD23B, RAF1, RALGDS, RALY, RAMP1, RAN, RANGAP1, RAP1A, RAP1GAP, RAP1GAP2, RAP2A, RAP2B, RAPGEF1, RAPGEF4, RAPGEF5, RASD1, RASSF2, RASSF4, RBBP7, RBFOX1, RBFOX2, RBFOX3, RBM10, RBM14, RBM17, RBM26, RBM39, RBM4, RBM42, RBM6, RBM8A, RBPJ, RBX1, RCAN1, RCN1, RCN2, RDH11, RDX, REEP3, REEP5, REPIN1, RER1, RERE, RETREG2, RFK, RGCC, RGMB, RGS14, RGS4, RHBDD2, RHOA, RHOB, RHOBTB3, RHOC, RHOQ, RHOU, RIC8A, RIPOR1, RIPOR2, RLIM, RMDN3, RMND5A, RNASE1, RNASEK, RNASET2, RNF10, RNF103, RNF11, RNF13, RNF130, RNF144A, RNF146, RNF167, RNF187, RNF208, RNF220, RNH1, RNPS1, RPL10, RPL10A, RPL11, RPL12, RPL13, RPL13A, RPL14, RPL15, RPL17, RPL18, RPL18A, RPL19, RPL21, RPL22, RPL23, RPL23A, RPL24, RPL26, RPL27, RPL27A, RPL28, RPL29, RPL3, RPL30, RPL31, RPL32, RPL34, RPL35, RPL36, RPL36A, RPL37, RPL37A, RPL38, RPL39, RPL4, RPL41, RPL5, RPL6, RPL7, RPL7A, RPL7L1, RPL8, RPL9, RPLP0, RPLP1, RPLP2, RPN1, RPN2, RPRD1A, RPS10, RPS11, RPS12, RPS13, RPS14, RPS15, RPS16, RPS17, RPS18, RPS19, RPS2, RPS20, RPS21, RPS23, RPS24, RPS25, RPS26, RPS27, RPS27A, RPS27L, RPS28, RPS29, RPS3, RPS3A, RPS4X, RPS5, RPS6, RPS6KA2, RPS7, RPS8, RPS9, RPSA, RSRP1, RTKN, RTL8A, RTL8C, RTN1, RTN3, RTN4, RTN4R, RTP5, RTRAF, RUFY3, RUNDC3A, RUSC2, RYBP, S100A10, S100A11, S100A6, S100A8, S100A9, SACM1L, SAFB, SAFB2, SALL1, SAMD1, SAMD4B, SAMD8, SAMHD1, SAP18, SAR1B, SARAF, SASH1, SBDS, SBF1, SC5D, SCAMP1, SCAMP3, SCAMP5, SCARB2, SCD, SCD5, SCG5, SCN2A, SCN3B, SCOC, SCP2, SCPEP1, SCRN1, SCYL1, SDC3, SDC4, SDCBP, SDF4, SDHC, SDR39U1, SEC11C, SEC61A1, SEC62, SECISBP2L, SEL1L, SELENOF, SELENOH, SELENOI, SELENON, SELENOP, SELENOT, SELENOW, SEMA3D, SEMA4D, SEMA4F, SEMA6B, SEPTIN2, SEPTIN3, SEPTIN4, SEPTIN7, SEPTIN8, SEPTIN9, SERF2, SERINC1, SERINC3, SERP1, SERPINA1, SERPINA3, SERPINB6, SERPING1, SERPINI1, SESN1, SESN3, SET, SEZ6L, SEZ6L2, SF1, SF3A1, SF3B2, SFPQ, SFT2D1, SGCB, SGK1, SGTA, SH3BGRL3, SH3GL2, SH3GL3, SH3GLB2, SHANK3, SHC2, SHISA5, SHISAL1, SHTN1, SIK3, SIN3B, SIPA1L1, SIRPA, SIRT2, SKP1, SLAIN1, SLBP, SLC12A5, SLC17A7, SLC1A3, SLC1A4, SLC22A17, SLC23A2, SLC25A1, SLC25A22, SLC25A23, SLC25A29, SLC25A46, SLC2A1, SLC2A13, SLC30A3, SLC35F1, SLC38A2, SLC39A10, SLC39A12, SLC3A2, SLC41A3, SLC44A1, SLC44A2, SLC48A1, SLC4A10, SLC4A3, SLC4A4, SLC5A3, SLC60A1, SLC6A8, SLC7A2, SLC7A5, SLC8A2, SLC9A6, SLC9A7, SLCO1A2, SLCO2B1, SLIT1, SLITRK4, SLTM, SMARCC2, SMARCD3, SMIM13, SMIM29, SMOC1, SNAP25, SNAP91, SNCA, SNCB, SNCG, SNN, SNPH, SNRNP70, SNRPD2, SNRPG, SNU13, SNX1, SNX27, SNX3, SNX6, SOD1, SOD2, SORBS1, SORBS2, SORL1, SORT1, SOWAHA, SOX10, SOX2, SOX8, SOX9, SPAG9, SPARC, SPART, SPCS3, SPG21, SPIN1, SPINT2, SPIRE1, SPOCK1, SPOCK2, SPOCK3, SPP1, SPPL3, SPRED1, SPRYD3, SPTAN1, SPTBN1, SPTBN2, SPTLC2, SQSTM1, SRCIN1, SREBF1, SREBF2, SRGAP2, SRGN, SRI, SRM, SRP68, SRP9, SRPK2, SRRM2, SRSF1, SRSF11, SRSF5, SRSF6, SRSF9, SSB, SSBP2, SSBP3, SSNA1, SSR1, SSR3, SSU72, SSX2IP, ST13, ST3GAL5, ST6GAL1, ST6GALNAC6, ST8SIA3, STAB1, STAG2, STARD10, STARD7, STAU1, STIM1, STIP1, STK11, STMN1, STMN2, STMN3, STMN4, STOM, STOX2, STUM, STX1A, STX1B, STX7, STXBP1, SUB1, SUCLA2, SUGT1, SULT4A1, SUMO2, SUMO3, SUN1, SUN2, SUPT5H, SUPT6H, SURF4, SV2A, SV2B, SVOP, SYBU, SYN1, SYN2, SYNCRIP, SYNGR1, SYNGR2, SYNGR3, SYNJ1, SYNJ2, SYNPO, SYNPR, SYP, SYPL1, SYT1, SYT13, SYT17, SYT4, SYT5, SYT7, SYTL2, SZRD1, TACC1, TAF10, TAF1D, TAF7, TAFA5, TAGLN, TAGLN2, TAGLN3, TAOK1, TAPBP, TARDBP, TBC1D14, TBC1D17, TBC1D9B, TBCB, TBL1XR1, TBR1, TCEA1, TCF4, TCP1, TECR, TEF, TERF2IP, TEX2, TF, TGFBR3L, TGOLN2, THOC3, THRA, THRB, THY1, TIAL1, TIMM17A, TIMP1, TIMP2, TIMP3, TJP1, TKT, TLE4, TLE5, TLN1, TLN2, TM9SF2, TM9SF3, TMA7, TMBIM1, TMBIM6, TMCC2, TMED10, TMED2, TMED5, TMED7, TMED9, TMEFF2, TMEM106B, TMEM120A, TMEM123, TMEM127, TMEM130, TMEM132A, TMEM147, TMEM151A, TMEM158, TMEM160, TMEM165, TMEM167A, TMEM176B, TMEM184B, TMEM230, TMEM245, TMEM248, TMEM25, TMEM259, TMEM33, TMEM47, TMEM50A, TMEM59, TMEM59L, TMEM63A, TMEM9, TMEM9B, TMSB10, TMSB4X, TMT1A, TMTC4, TMX2, TMX4, TNK2, TNKS2, TNPO2, TNR, TNRC18, TNRC6B, TOB2, TOLLIP, TOMM20, TOMM34, TOMM5, TOMM70, TP53I11, TP53INP2, TPD52, TPD52L1, TPD52L2, TPI1, TPM3, TPP1, TPPP, TPRN, TPT1, TRA2A, TRA2B, TRAM1, TRAPPC1, TRAPPC5, TRIL, TRIM2, TRIM28, TRIM47, TRIM8, TRIO, TRIP12, TRIR, TRMT112, TSC22D4, TSPAN14, TSPAN3, TSPAN5, TSPAN7, TSPO, TSPOAP1, TSPYL1, TSPYL4, TSR2, TTC1, TTC3, TTC33, TTC7B, TTC9B, TTLL7, TTYH2, TTYH3, TUBA1A, TUBA1B, TUBB, TUBB2A, TUBB2B, TUBB3, TUBB4A, TUFM, TULP4, TUSC2, TUSC3, TWF1, TXN, TXN2, TXNIP, TYRO3, TYROBP, U2AF2, UBA1, UBA2, UBA52, UBAC1, UBAP1, UBB, UBC, UBE2B, UBE2D3, UBE2E2, UBE2I, UBE2K, UBE2L3, UBE2N, UBE2Q1, UBE2R2, UBE2W, UBE2Z, UBL3, UBL5, UBQLN2, UBTF, UBXN1, UBXN4, UCHL1, UFM1, UGT8, UHMK1, UNC13A, UPF1, UQCC2, UQCR10, UQCR11, UQCRH, UQCRQ, UROD, USF2, USP14, USP22, USP33, USP34, USP46, USP5, USP54, USP7, USP9X, VAMP2, VAPA, VAPB, VAT1, VBP1, VCAN, VDAC1, VEGFA, VEGFB, VIM, VPS13C, VPS29, VPS35, VPS41, VSIG4, VSIR, VSNL1, VSTM2B, VWA1, VXN, WAC, WARS1, WASF1, WASF2, WASF3, WASL, WBP1, WBP2, WDFY3, WDR1, WDR13, WDR26, WDR45B, WDR47, WDR6, WDR7, WDR82, WLS, WNK1, WNK2, WSB1, WSB2, XPO1, XPO6, YBX1, YIPF3, YIPF4, YJEFN3, YKT6, YPEL3, YPEL5, YWHAB, YWHAE, YWHAG, YWHAH, YWHAQ, YWHAZ, YY1, ZBED11, ZBTB16, ZBTB18, ZBTB44, ZBTB47, ZBTB7A, ZC3H15, ZC3H7B, ZCCHC12, ZCCHC17, ZCCHC24, ZDHHC11, ZDHHC20, ZEB2, ZER1, ZFAND5, ZFP36L1, ZFP36L2, ZFP91, ZFR, ZMAT3, ZMIZ1, ZMYM3, ZMYND8, ZNF207, ZNF24, ZNF358, ZNF483, ZNF652, ZNF664, ZNF706, ZRANB2, ZSCAN18, ZSWIM8, ZYG11B

Column: 40478_2022_1494_MOESM8_ESM.xlsx-AD_upregulated_Specific_DEG-Layer-specific_AD_upregulated_DEGs_was_selected_by_removing_duplicated_genes_between_any_two_layers
Genes (176): ACOT7, ACTA2, ACTR2, ADD2, ADGRB2, ANAPC11, ANXA6, AP1S1, AP2S1, APBA2, ARHGEF7, ARL6IP4, ASPNAT, ATL1, ATP2B2, ATP5IF1, ATP5MC3, ATP5ME, ATP5MF, ATP5PD, ATP6V0E2, ATP6V1C1, ATP6V1D, ATP6V1E1, ATP6V1G2, ATRNL1, AURKAIP1, BEX1, BEX2, BLOC1S1, BNIP3, BRK1, BTF3, CALY, CAMK1D, CAMK2A, CAMKK1, CCT3, CCT7, CEND1, CHCHD10, CHL1, CIAO2B, CIT, CLTC, COPE, COPRS, COX4I1, COX6B1, COX6C, COX7A2, COX7A2L, COX7C, COX8A, CREG2, CRYM, CYB5R3, CYP46A1, DIRAS2, DOC2A, DPP6, DSTN, DYNC1I1, DYNLL1, EIF1B, ELOB, EMC4, ENO2, ENTPD6, EPN1, ERI3, GABARAP, GABARAPL1, GABRA1, GABRG2, GADD45GIP1, GAP43, GNG3, GPR162, GRINA, HABP4, HCFC1R1, HINT1, HSPA8, INA, ITFG1, KALRN, KIFC2, KLHDC3, LAMTOR1, LAMTOR4, LGALS1, LYNX1, MAP1B, MDH2, MEF2C, MGP, MGST3, MICOS10, MICOS13, MOAP1, MPC2, MRPL41, MRPS21, MYL12B, MYL9, MZT2A, MZT2B, NAP1L2, NBL1, NCALD, NDUFA1, NDUFA11, NDUFA2, NDUFA5, NDUFB11, NDUFB2, NDUFB8, NDUFB9, NDUFS5, NEDD8, NEFM, NFE2L1, NHP2, NUDCD3, OCIAD1, OPTN, P4HA1, PDCD5, PDP1, PEBP1, PFKL, PGAM1, PHPT1, PLEKHB2, PNCK, PRKCB, PRKCZ, PSMB7, PSMC5, PTPRN2, RAB11A, RAB6A, RBFOX1, RBX1, RGS4, RNF187, RPL10A, RPS10, RPS26, SAP18, SCG5, SELENOH, SLC39A10, SNRPD2, SNU13, ST6GALNAC6, SYT13, TAGLN, TMA7, TMEM160, TPD52, TPM3, TRAPPC5, TTC9B, TUBB3, TUFM, UBE2D3, UBL5, UNC13A, UQCR10, UQCR11, UQCRH, UQCRQ, VPS35, VSNL1

Column: 40478_2022_1494_MOESM8_ESM.xlsx-AD_upregulated_Specific_DEG-Unnamed_1
Genes (21): CCDC3, CCND2, CDK14, DNAJC12, DTNBP1, EPB41L4B, HAMP, IFRD1, ITPKA, KCNIP2, KCTD4, MAN1A1, MKNK2, NDUFAF3, NEUROD1, RGS14, SEMA3D, SLC9A7, STAB1, THOC3, TMEM176B

Column: 40478_2022_1494_MOESM8_ESM.xlsx-AD_upregulated_Specific_DEG-Unnamed_3
Genes (68): ACAP3, ACTN4, ADAM10, ADGRB3, AHDC1, AKT1, ANKRD12, ASCL1, ATRX, BNIP3L, BRSK1, CACNA1A, CACNA1I, CAMTA1, CELF3, CIZ1, CLDN10, CREBBP, DARS1, DCP2, DOHH, DUSP8, EMX2, FAM53C, FBXO3, FNIP2, FOXO3, GNA13, HDAC2, IP6K1, KANSL1, KDM2A, KIF21B, LPIN1, LTBP3, MBD3, MCF2L, MEF2A, MRTFA, NHERF1, OCRL, PALM2AKAP2, PLXND1, PMEPA1, PRRC2A, PTPRK, RDX, REEP3, RNF103, RNF220, RYBP, SEC61A1, SEC62, SF1, SLBP, SLC48A1, SLITRK4, SPG21, SSX2IP, STK11, STOX2, SUN1, SYT17, SYTL2, TMEM120A, TNRC18, TWF1, VPS13C

Column: 40478_2022_1494_MOESM8_ESM.xlsx-AD_upregulated_Specific_DEG-Unnamed_4
Genes (33): AHNAK, ALDH6A1, ASTN1, C2orf72, CALN1, CD24, CDC42EP4, CDH13, CRIP2, CYB5B, DHRS3, EIF3I, FABP5, ID3, KCNG1, LZTR1, MAST1, MEF2D, MLC1, MRAS, MYBPC1, NR2F2, PBXIP1, PGM2L1, RAP2B, SCPEP1, SEMA4F, SIPA1L1, TMEM259, TRIL, UFM1, VSTM2B, ZMYM3

Column: 40478_2022_1494_MOESM8_ESM.xlsx-AD_upregulated_Specific_DEG-Unnamed_5
Genes (80): ABAT, AKR1B1, ALDOC, AMPD2, ANXA7, ARHGEF17, ATP1B3, ATXN7L3B, BANF1, BSDC1, CAB39, CAMTA2, CAPRIN1, CCT5, CCT8, CHGA, CNBP, CNDP2, DEAF1, DGKG, DHX30, EIF1AX, ENAH, EWSR1, FAM13B, FEM1B, FGFR1OP2, FOXG1, GOLM1, GSK3A, HDGFL3, HNRNPA0, HNRNPM, HS6ST1, HUWE1, KCND3, KCTD2, LDHB, MAF, MEGF9, MT1E, NAP1L3, NCOA1, NCOA7, NDUFS2, NME3, OMG, OS9, PCYT2, PEG3, PODXL2, PPM1A, PPP2R5C, PRKCE, PSMB3, RAB18, RAD23A, RBFOX3, RBM39, RCN2, SC5D, SCAMP1, SDHC, SELENOT, SESN1, SF3B2, SHISA5, SOX2, SYNPR, TBR1, TCEA1, TMEM248, TMX4, TRIM28, TSPAN5, TTC33, UBAC1, WASL, ZMAT3, ZMYND8

Column: 40478_2022_1494_MOESM8_ESM.xlsx-AD_upregulated_Specific_DEG-Unnamed_6
Genes (492): ACP1, ACSL1, ACSL4, ACTR3, ADNP, AFF4, AGPAT3, AIF1L, AKIRIN2, AKTIP, ALAD, ALDH3A2, AMZ2, ANK3, ANKRD11, ANKRD46, AP1B1, AP3B2, AP3M2, APEX1, ARAP1, ARHGAP1, ARHGEF2, ARMCX2, ARMCX3, ARRB2, ATG13, ATG4B, ATG9A, ATMIN, AZGP1, B3GAT3, BACE1, BBS2, BCL11A, BCL2L1, BMI1, BRI3BP, BTBD9, BUD31, BZW1, C11orf68, C12orf76, C1orf216, C6orf89, C9orf78, CACNB1, CACNB3, CAMK1G, CAPG, CAPZA1, CARNS1, CASKIN1, CASTOR2, CCDC124, CCNY, CCSAP, CD22, CD2BP2, CD46, CDC34, CDC42BPA, CDK16, CDK19, CDK2AP2, CDK5R2, CEP170B, CERCAM, CERS1, CERS6, CFDP1, CHLSN, CHORDC1, CHP1, CHPF, CKAP5, CKB, CLCN4, CLMN, CLPTM1L, CLSTN3, CNOT7, CNPY2, COMMD7, COPG1, COPS7A, COPZ1, COX20, CPNE1, CREBL2, CSKMT, CTDSP2, CTSA, CWC15, CYTH1, DACT3, DAG1, DEF8, DEGS1, DENND4B, DESI1, DEXI, DHX9, DLG1, DLGAP4, DMAC1, DMXL2, DNM2, DOCK1, DOCK5, DPYSL5, DUSP1, DUSP26, DYNC1I2, EFR3B, EGLN2, EHMT2, EI24, EIF3B, EIF3G, EIF4E, EIF4E3, EIF4G3, EMC3, EMC7, ENDOD1, ENOPH1, EPB41L2, ERBB3, ERC2, ERGIC3, ERP29, ESD, EXOC7, FADS1, FAM131B, FAM219A, FAM50A, FAM89B, FBXL15, FBXO11, FBXO21, FBXO31, FBXO41, FBXW11, FBXW4, FGF1, FLYWCH1, FNBP1, FRYL, FUT9, FXR1, GABBR1, GAMT, GDAP1, GDE1, GID8, GLRB, GLYR1, GNL1, GOLGA3, GOLGA7B, GPBP1, GRAMD1B, GRHPR, GTF3A, HAX1, HCN2, HDAC11, HDDC2, HDGF, HERPUD1, HGS, HMGCR, HMOX2, HNRNPL, HNRNPR, HRAS, HSD17B4, HSF1, HSPA4L, HSPBP1, HTT, IDH3A, IDH3B, IFIT1, ILF2, INF2, INPP4A, IST1, IVD, JADE2, KARS1, KAT2B, KCTD17, KDM3B, KDSR, KHDRBS1, KLF9, KLHL21, KLHL24, KPNA4, KRT17, LARGE1, LMTK2, LONP1, LRP11, LRRC47, LRRC8D, LSM7, LUC7L2, LZTS2, MAEA, MAFK, MAGEH1, MAL2, MAN2A1, MAPK4, MARK3, MCL1, MCM7, MEAF6, MEGF8, METRN, MGAT1, MIEN1, MLEC, MLLT1, MOCS2, MRPL34, MRPL43, MRPL52, MRPL55, MRPS34, MRPS7, MSL1, MSN, MTDH, MTMR10, MVB12B, NACA, NACAD, NAGK, NASP, NAT14, NAXE, NCEH1, NCOR2, NDRG2, NDUFC2, NEO1, NF1, NFE2L2, NIPA1, NOP10, NOVA2, NR1H2, NRDC, NRSN1, NSD3, NSFL1C, NT5C3B, NUDT16, NUFIP2, NUMBL, NUTF2, OTUD5, P2RX7, PA2G4, PABPC4, PAK3, PAQR4, PAQR8, PARM1, PCBD1, PCBP4, PCDH10, PCLO, PDE1B, PDE1C, PDHA1, PDHB, PDK3, PEF1, PEPD, PEX5, PFDN1, PGAM2, PGAP4, PGD, PGRMC2, PHB1, PIGT, PIM3, PITPNB, PLK2, POLE4, POLR1D, POLR2J, POLR2M, POLR3H, POU3F3, PPFIA4, PPME1, PPP1R12C, PPP1R1A, PRAF2, PRMT1, PRPF6, PRR13, PRR36, PSMA2, PSMA4, PSMD13, PSMD3, PSME1, PTBP1, PTDSS1, PTK2, PTPRD, PYURF, RAB3GAP1, RAB4A, RAB5A, RAB5IF, RABEP1, RABGAP1, RALY, RAP1GAP2, RAPGEF1, RASSF4, RBBP7, RBM10, RBM14, RBM42, RBM8A, RBPJ, RCAN1, RDH11, RER1, RFK, RIC8A, RLIM, RMDN3, RNF10, RNF13, RNF144A, RNF167, RNH1, RPL10, RPL26, RPL3, RPL36, RPL41, RPL6, RPL7L1, RPN1, RPN2, RPS12, RPS13, RPS27, RPS27A, RPS29, RPS4X, RTKN, RTL8A, RTRAF, SALL1, SAMD4B, SCAMP3, SCYL1, SDC4, SDR39U1, SEL1L, SELENON, SERPINB6, SF3A1, SGCB, SGTA, SHC2, SLC1A4, SLC22A17, SLC25A46, SLC35F1, SLC41A3, SLC44A2, SLC4A3, SLCO1A2, SLCO2B1, SLTM, SMOC1, SNX6, SOX9, SPCS3, SPTLC2, SRGAP2, SRM, SRP68, SRSF1, SRSF9, SSB, SSBP2, SSR3, ST3GAL5, STX7, SUCLA2, SUPT5H, SUPT6H, SVOP, SYNCRIP, SYNGR2, SYPL1, SZRD1, TAF1D, TAF7, TAGLN2, TBC1D17, TBC1D9B, TBL1XR1, TEX2, TGFBR3L, TIMM17A, TJP1, TLN2, TMED2, TMED5, TMEM123, TMEM127, TMEM147, TMEM167A, TMEM184B, TMEM33, TMEM9B, TMTC4, TMX2, TOMM5, TOMM70, TP53INP2, TPRN, TRA2B, TRAPPC1, TRIM47, TRIO, TRIP12, TSPOAP1, TSR2, TTC1, TTC7B, TULP4, TUSC2, TUSC3, TXN2, UBA2, UBAP1, UBE2E2, UBXN1, UBXN4, UPF1, UROD, USP14, USP33, USP34, USP46, USP5, USP9X, VAPB, VBP1, VPS29, VSIR, WARS1, WASF2, WBP1, WDFY3, WDR45B, WDR47, WDR7, WLS, WNK2, XPO6, YIPF3, YKT6, YY1, ZBED11, ZC3H15, ZCCHC12, ZCCHC17, ZFP36L2, ZNF207, ZNF24, ZNF652, ZRANB2, ZSWIM8
